Paper: PMC7656296
Source: Rummagene, which extracts columns of genes from supplementary tables. Genes are given as human symbols even where the study used another organism, and not in the table's order.

Column: nutrients-12-03139-s001.docx-1-Target
Caption: Click here for additional data file
Genes (9): CCR7 CD274 CD80 CD86 GAPDH HPRT1 IL10 IL3RA PDCD1LG2
